Source: Rummagene, which extracts columns of genes from supplementary tables. Genes are given as human symbols even where the study used another organism, and not in the table's order.

Genes (15): APOA1, APOC3, CETP, GAL, GHRL, GSK3B, GYS1, GYS2, LIPA, LIPC, LIPE, LIPF, LIPG, LPL, NPY
Column: 1743-7075-3-20.nxml--Gene_1; 1743-7075-3-20.nxml--Gene
Caption: tested for association with the residual variable (body mass adjusted for the covariates) (Table **4**)  Results of the association test of each SNP against the phenotypic variation residual from the regression of covariates in Table 3. Results significant at alpha ≤ 0.05 are indicated in bold. Also shown are the FDR corrected p-value, the degrees of freedom in the regression model, the regression coefficient indicating the size of the effect of the minor allele, and the minimum effect size for 80% power of detection, relative to the standard deviationLIPCLPLLIPELIPALIPGLIPFGYS1GYS2GSK3BCETPAPOA1APOC3GALNPYGHRL

Paper: PMC1479825
